Source: Rummagene, which extracts columns of genes from supplementary tables. Genes are given as human symbols even where the study used another organism, and not in the table's order.

Genes (833): SACK1D AK2 COMP ZNF286A NDRG4 WFDC1 CCDC80 HIC1 TRDMT1 KIF4A COL6A6 CAMSAP3 SLC35F3 TMPRSS3 RNF207 ZBP1 SLITRK5 DLG3 ADAMTS7 PRDM6 TMEM86B MLKL ATP8B3 SLC24A4 S100P FABP4 LRRC15 KIF18A PCOLCE2 STXBP4 CST4 INSL5 CMYA5 TRO EPHB3 LIPT1 ZFP91 IL1R2 APOA1 SULT1E1 DERL3 EDN3 NXPH3 NALF2 OAS2 RSPH9 PLCH2 PMEPA1 NRG2 COCH COMMD5 LIPC SCARA5 CEACAM21 ELK4 SYT3 POSTN MYCT1 GAD1 TWIST2 PURG LBP SPTBN4 TGFB2 MAD1L1 SLA2 REEP1 PRB3 MDK IL17RD KLB ZNF114 PIWIL4 PCDHB5 SERPING1 PCDH7 GATM PLAAT3 SLC39A3 SERPINE1 DZIP3 WNK4 FRK CD40 FABP3 PDE1A RRM2 GMEB1 PATZ1 MT1H SLC5A1 XYLB MN1 PASK APOBEC3B GP2 GNA12 PJA1 DENND3 PHACTR3 UACA GLDC RAPGEF3 SPINK1 BEND3 ESS2 TCF19 FGA PCDHB10 FLRT3 JADE3 CH25H EYA1 DNM1 GPR4 C4BPA AQP8 OPRPN PHOX2B LCNL1 ARHGEF15 NXNL2 CYP4F3 ZNF276 PPP1R14C ELN PHF19 KATNAL2 CRISPLD1 SLC6A9 ADAM8 GDPD1 SCRN2 NACC2 LENG9 BRCA1 PHLDB2 ASS1 GAN OGFOD1 SHISA3 CHD3 TLR6 MOGAT1 GTSE1 ESRP2 JPH4 EVC OSM SKP2 PSMC3IP SIK1 TEX101 RSPO3 FLRT1 BCL2L15 GABRB3 PDE6A SULT1C4 TRH PTPRO OAZ3 SLC7A9 TMEM92 SLC5A3 KLRF1 ANO4 ALOX15 SGCD CADPS REST ZNF417 ATP13A4 TH ZSCAN2 OIP5 LMTK2 OCA2 POPDC3 NELL2 PMAIP1 CLIC5 VPREB3 EDIL3 HSPA6 CENPA CENPU TRMT2B NPR3 CPM TMEM132D AZGP1 CAMP HUS1 WDR38 CCDC81 GMPPA LDHD CXCL13 CDC20B ANXA13 FXYD4 WDR76 SFMBT2 PARG CLDN8 BEND6 PIMREG CCBE1 ANO2 CREB3L4 GAS2 CACNA2D2 MCTP1 SPINT3 NTN3 ST3GAL5 NPHP1 TEKT3 S100A1 VASH2 THBD CYP2C18 HPCAL4 FBXO44 GLI1 RAD51D MAGEE1 HAP1 TMPRSS13 SIRT2 TMEM17 GRK4 CHRNA10 SPAG5 FUCA2 FST IL13RA2 CFHR2 IFIT3 DNM3 GSTM1 TMED6 GDAP1 EBAG9 GPBAR1 SLC27A6 EZH2 BHMT2 FREM1 KRT34 KMO RNF186 CST11 COL27A1 ZNF641 SOX9 HMGCS2 ZNF618 ZCCHC12 SLC22A3 DDO SYT13 CNIH3 CPB2 H2BC11 CXCL2 ESPL1 ENTPD5 DNASE1L3 AGT ELANE HAL CDKL2 SH3BGR UXT CX3CR1 ZNF566 NCAPH2 CYP4B1 HJURP SDCCAG8 SLC47A2 MKX GJB6 TTC9 SLC27A2 MTFR2 MYCN HOXA10 MAL KIR2DL5A RGS10 MEI1 BNIPL CDH16 RASAL1 MNDA PIP4K2B PILRA MAGED1 EFHB RBM20 FERMT3 GEM RFC3 IRAG1 RCAN1 ADAMTS2 SLC15A1 ZNF580 CDT1 DOK5 TAS2R1 BCL2L10 ANKRD55 FOXM1 JMJD1C ST6GALNAC3 TBX19 ZSCAN31 KCNB1 NTM TACC3 CYP2C9 CFAP45 ZNF469 CDC25C ZNF711 ATP12A EPHA4 REN CDCA4 MAD2L1 EXO1 PKDREJ BUB1 CNTN1 KCNE5 LRP6 MEF2C ACTR3B CENPE SLC26A3 FBXL16 ARHGAP26 PRKDC TMEM178A KLHL23 COL4A6 LMF1 SLC35G1 MAGEH1 YTHDC1 KRT6A CACNA1B ZBTB7C SAXO6 MRPS18C GCSAM CA11 DONSON DIO2 BCHE CNTNAP2 RWDD1 PBK KIR3DL3 LEPR CYP39A1 NBPF1 ZNF704 KCNIP4 GREM2 GDPD3 ABCC6 PYY APLF SERPINA1 FGB BUB1B GNG8 NOD2 SACK1E RHOF NRXN1 ACADSB CBY1 LOC100129098 PEBP4 MTFP1 BANK1 RNF183 ITGA2B TCP11L2 FGF7 KCNK12 C1QTNF6 EME1 GPR137C SFTA2 STAP2 ITGBL1 RAB11FIP4 IRX5 LYPD3 NLRP5 TOX3 B3GNT3 PKMYT1 TSLIG3B MCM7 CCDC68 ARHGAP22 TCIRG1 WIF1 HS3ST1 IHO1 CNNM1 ANKZF1 RLN2 ATP6V1C2 PYGM TESMIN PDGFD ASF1B ANKRD29 COL28A1 IMMP1L PORCN SLC22A4 CHP2 SLFN5 ASPHD1 SMPDL3B NUDT10 PFKFB2 RBMS3 DIRAS2 SULT1A2 NGEF DIAPH3 SDK2 ARSL KCNN4 C7 CYP4F11 MEGF6 HPN ERCC1 DGKB SHC2 SGPP1 MINDY1 PDLIM7 MND1 DEGS2 TIFA BEX1 PKP4 CLUL1 PLD5 SNCA CYP3A5 AKAP14 GMPR2 ZBED2 ZWILCH LRRC4C PRB1 ZNF280B GPRASP2 CNN1 FAT4 ELOVL7 C1QTNF3 RTN1 CDCA2 OPN3 PRG4 IL6ST TIMP4 KIF12 ADAM28 KIF15 CORO2A DNAJB5 FXYD2 RHBDL3 DNER CISD3 TMC1 ZNF3 ZNF608 PPP2R2B GAS2L3 TAOK2 PTK6 RCC1L BICD1 TMEM45B SCUBE1 CCL13 CENPO DHRS12 TENT5B SLC60A1 FGF12 KIF2C AGMAT PLK1 ORC6 UNC5A IGDCC4 KLF10 ADGRF1 LPAR5 PMP22 MFAP2 PKD1L2 LMOD1 GLT8D1 PCSK6 FAM110C GNL3 CD36 PRODH KIR2DL3 GPN3 RBFOX2 CCDC149 UNC5CL EFEMP1 LAMA1 B3GAT1 SDHAF1 HEXA AP1S3 NOVA1 GUCA1B MMP10 LCAT CDK2 KIF14 FHOD3 GNG4 RAB30 SYNGR1 PYCARD ZFP69B CDK5R1 DOK6 MEST MAST4 PRRX1 EPHB2 SCNN1G CBLN4 PLA2G2A PC CSTF1 ITGAD CCDC148 IL17RB ASCL1 ODAM PIK3R3 BCL11A USP1 RNF217 SPDEF LIF OGDHL CNN2 ISLR FOLH1 MINDY2 HCN2 MDH1B GLYATL2 CXCL14 CYP26A1 BLM ASIC2 ANGPTL1 TROAP SYT1 PTH2R RBP4 LAG3 ZNF521 PALM2AKAP2 CATSPERB KIR3DL1 CDCA3 PAX8 DOK2 HECW2 CIP2A CUTA GRP SCG2 BIRC5 GRIK1 SUSD4 AADAC COL9A2 ANLN ECE1 IDO2 ARSB LAMB3 B3GNT9 NEK2 FNDC5 ERN2 DOK7 ZNF667 IGDCC3 SLC17A8 MRC2 ETNPPL EPYC PARD6G TMEM150C SLC46A1 HABP2 CTRC TSPAN2 EEPD1 SLC23A1 PCDH10 SULT2B1 DHODH CYP4X1 HSD17B14 SULT1A1 PKNOX2 ADAMTS6 CLSTN3 CISH PCDHA6 CRISP2 ATP2B2 PAG1 TP63 CRB1 LGALS9 PPARG AOX1 CBLN1 EEFSEC KCNJ16 TIPIN MECR IGSF11 SEMA3E AADAT TGM2 THRA RIMBP2 COL17A1 SLC6A12 CNTN4 MKI67 SGSM1 CPXM2 BCO1 RGS16 LILRB4 COLEC11 SERPINB9 PCLAF ALDH3B2 RGS11 DOCK3 PREX1 WWOX EDAR GINS4 MANEAL COL13A1 PIWIL2 ANK2 SP140 BMP7 ITGB3 SCAMP5 PTGES PSG3 PTHLH CUX2 ABCG2 RPL36A CLEC4E KREMEN2 GSTM4 CNGA1 KLK3 EDNRB GRIA3 DTL LRRN4CL P2RY14 ACTRT3 TMEM196 LBH MUC15 SRSF12 CACNA1A TCN1 IGFBP1 PRR11 PDZK1IP1 NPPA SLC5A9 SPC25 DGKA ADAM12 KCNK9 SIX2 LRRC45 GNG2 CNIH2 TMPO MEGF10 IP6K3 ZBTB16 MRAP2 PKIB WNK3 FGF1 CALB2 PIGZ DEPDC1 APOM PSRC1 HSD17B6 RAPGEF4 PRSS35 PAMR1 IRF5 ZDHHC15 PRR4 KLHL14 LIPG DNMT3B SLC9A5 UBE3D PCDH1 ZC3H12A ACE2 KCNS2 S100A3 TRPM8 MAP2K3 TMEM145 KAT6B LPAR1 BMPER MMP19 IHH TSGA10 PNMA6A ST6GAL1 CSRNP3 PDZK1 BBOX1 KLK1 PTGER1 PRR15 PHTF2 BCL2L12 TXNDC5 HELLS RGS6 B4GALNT3 WFDC3 SLITRK6 BIK HHIP ATP1A2 CYP24A1 PENK SPECC1 TTYH2 IGSF9 IL1RN LPIN3 CHODL ECE2 SV2A IL11RA ZBTB7B ZNF326 SYTL2 CHRNA5 LYPD6B NCAM2 SGO1 MRFAP1L1 BRSK2 MTUS1 SIRPA ZNF597 C1QTNF7 LRRC31 TOX2 CRISP3 MLLT10 CDK5R2 RBL1 BEX5 LRP1B KIF23 LRP4 E2F7 KRT80 PHF21B NEIL3 MMEL1 GNAO1 CDKN2B CYSLTR1 ZNF682 TTC21A AURKB EPHA3 TM4SF4 CLSTN1 GSTA1 STEAP4 NRXN3
Column: 41598_2018_29462_MOESM2_ESM.xlsx-TableS24-Unnamed_1
Caption: cycle and these were combined as proliferative (P) stage for most subsequent analyses (Table **S1**)  Dataset 2

Paper: PMC6065421 (part 4 of 4)
